Paper: PMC10969028
Source: Rummagene, which extracts columns of genes from supplementary tables. Genes are given as human symbols even where the study used another organism, and not in the table's order.

Column: brainsci-14-00275.nxml-Table_1-Gene
Genes (18): GABRA5, GABRA6, GABRD, GABRR3, GABRG2, GABRA4, GABRB3, GABRR2, GABRG1, GABRA2, GABRB1, GABRB2, GABRG3, GABRP, GABRQ, GABRA1, GABRA3, GABRR1

Column: brainsci-14-00275.nxml-Table_2-Gene; brainsci-14-00275.nxml-Table_3-Gene
Genes (5): GABRB3, GABRG1, GABRA3, GABRG2, GABRA2
